Paper: PMC12432455
Source: Rummagene, which extracts columns of genes from supplementary tables. Genes are given as human symbols even where the study used another organism, and not in the table's order.

Column: main.nxml-Table_1-Gene_name
Genes (8): TMCC2, CDK6, CDKN2D, E2F2, SLC23A2, BCL6, PTBP1, SMAP1
